Paper: PMC9883337
Gene lists read by software from the paper's tables and supplementary files (Rummagene). Names were converted to human gene symbols, whatever the organism studied; row order is not kept.

Column: 43657_2022_78_MOESM5_ESM.xlsx-magma_genes-Gene
Caption: Supplementary file5 (XLSX 15 KB)
Genes (50): PLCE1 CRHR1 TARS2 ARHGAP1 MEF2D PHACTR1 CFDP1 ATG13 BTN3A2 TMEM170A ZCCHC2 SLC45A4 ICA1L CARF KANSL1 MRPS21 MACF1 CAMK1D NTRK1 CHRM4 HJURP RPRD2 AMBRA1 CIART DCAF5 HARBI1 MAPT ERBB3 NAB2 RNF213 ECM1 FHL5 NSF PRDM16 DGKZ WNT3 PRPF3 F2 FUT9 UFL1 BTBD16 STAT6 TRPM8 LRP1 NOL4L PLEKHM1 ONECUT2 WDR12 SLC24A3 FXN

Column: 43657_2022_78_MOESM8_ESM.docx-0-Gene
Caption: Supplementary file8 (DOCX 23 KB)
Genes (8): ONECUT2 SUGCT CARF SLC24A3 ZNF462 MAU2 RNF213 PLCE1

Column: 43657_2022_78_MOESM4_ESM.xlsx-snps-NearestGene
Caption: Supplementary file4 (XLSX 141 KB)
Genes (66): HJURP NOL4L ZNF462 MYO1A SLC24A3 NBEAL1 ONECUT2 MAPT CIART RDH16 NSF TARS2 PLEKHA1 PRPF3 MRPS21 ATG13 PHACTR1 FUT9 BCAR1 MAU2 PRDM16 ITPK1 ECM1 PLEKHM1 RNF213 WDR12 MYO1H TRPM8 KANSL1 KCNK17 CRHR1 CDKN2C HTRA1 TJP2 CAMK1D NUFIP2 NEMP1 STAT6 ARHGAP27 SUGCT BTBD16 CFDP1 UFL1 CHRM4 TMEM170A IRAG1 FHL5 ZCCHC2 ACKR5 WNT3 NAB2 PLCE1 ARMS2 RPRD2 AMBRA1 ASTN2 FGF6 TAC3 SDR9C7 FECH ICA1L COXFA4L2 MEF2D DGKZ LRP1 HARBI1

Column: 43657_2022_Article_78.nxml--Gene
Caption: We also compared the 28 loci suggested by Meng et al. (2018) with the **3**  Four loci reported by Meng et al. (2018) while dropped out in the current studyLRP1-STAT6-SDR9C7FHL5-UFL1TRPM8-HJURPPHACTR1LINC02210-CRHR1-MAPTIntergenicMEF2DASTN2CAMK1DPRDM16NUFIP2MRVI1BTN2A2MYO1HIFT81NOL4LCFDP1PTBP2FXNATG13MACF1
Genes (16): IFT81 ATG13 FXN ASTN2 MACF1 PHACTR1 BTN2A2 PTBP2 NUFIP2 MEF2D MYO1H CAMK1D IRAG1 CFDP1 PRDM16 NOL4L

Column: 43657_2022_78_MOESM2_ESM.docx-0-Gene_or_nearest_gene
Caption: Supplementary file2 (DOCX 181 KB)
Genes (7): PRDM16 MEF2D SLC24A3 PHACTR1 RNF213 SUGCT CCM2L
